Paper: PMC10782055
Source: Rummagene, which extracts columns of genes from supplementary tables. Genes are given as human symbols even where the study used another organism, and not in the table's order.

Column: JSP2-7-e1311-s002.xlsx-Table_S1-DisGENET
Caption: database for the intersection of the disease targets with 22 074 matrix data (Table **S1**)  TABLE S1. IVDD disease datasets and intersection data based on DisGENET, GeneCards, ALL DEGs. TABLE S2. 162 important gene sets were discovered by the PPI based on intersection data. TABLE S3. 27 hub genes were discovered by the PPI and Cytoscape screenings. TABLE S4. GO enrichment analysis based on 27 hub genes. TABLE S5. KEGG enrichment analysis based on 27 hub genes. TABLE S6. The results of the immuno‐infiltration scores. TABLE S7. The experimental results of qRT‐PCR  Click here for additional data file
Genes (287): ACAN, ACTB, ADAMTS1, ADAMTS3, ADAMTS4, ADAMTS5, ADAMTS7, ADGRG6, ADH1B, AHSA1, AIMP2, AKT1, AMH, ANGPT2, ANGPTL8, APOE, AQP3, AR, ASIC3, ASPN, ASPSCR1, ATP7A, BAK1, BCL2, BDNF, BECN1, BEST1, BGN, BMP2, BMP7, BRD4, CA12, CALCA, CALCR, CASP1, CASP3, CASP9, CAV1, CCL3, CCL4, CCN2, CCN3, CD38, CD74, CDA, CDK9, CDKN1B, CILP, COL11A2, COL1A1, COL2A1, COL3A1, COL9A2, COL9A3, COMT, COXFA4L2, CPQ, CRK, CSF1, CSF1R, CSGALNACT1, CSMD1, CTNNB1, CXCL8, DCT, DCTN4, DDIT3, DDIT4, DGCR2, DMD, E2F4, EDN1, EEF2, EGFR, EGLN1, EGLN3, EIF1, EPAS1, EPHB2, ERRFI1, EZH2, FAF1, FAS, FASLG, FLNB, FN1, FOS, FOSB, FOXC2, FOXO1, FOXO3, FSTL1, FTO, GABPA, GAP43, GAS1, GDF5, GDF6, GLI1, GORASP1, GPC6, GRAP2, GRB10, GRN, GSR, GTF2H1, HAPLN1, HGD, HIF1A, HMGB1, HMOX1, HOXD10, HPSE, HTRA1, IAPP, ICAM1, IDH1, IDH2, IGF1, IGF1R, IGFBP3, IGFBP5, IGFBP6, IL10, IL13, IL16, IL17A, IL18RAP, IL1A, IL1B, IL1RN, IL21, IL22, IL37, IL6, IQANK1, IVD, JAG2, JUN, JUNB, JUND, KHDRBS1, KIAA1217, KLF5, KRT5, KRT8, LAMP2, LDHA, LEP, LGALS3, LIF, LILRB1, LMNA, LTF, MAP2K6, MAP3K9, MAPK1, MAPK14, MAPK3, MATN3, MC3R, MC5R, MCAM, MGP, MMP1, MMP13, MMP14, MMP16, MMP2, MMP3, MMP9, MMRN1, MT-CO2, MTOR, MUC1, MYD88, NFAT5, NFE2L2, NFIX, NGF, NGFR, NLRP3, NOS1, NOTCH1, NOTCH2, NPPA, NRF1, NUP62, OPA1, P2RX7, PDLIM7, PECAM1, PGP, PHLPP1, PIEZO1, PIK3CA, PIK3CB, PIK3CD, PIK3CG, PLXNA1, POLDIP2, PON1, POSTN, PPARG, PPARGC1A, PPM1D, PRKN, PRL, PTEN, PTGS2, PTH, PTH1R, RAB7A, RAB7B, RANBP2, RASSF7, RELA, RETN, RHOBTB2, RIPK1, RNF19A, RPL10, RPS23, RREB1, SERPINE2, SESN3, SETD2, SHOX, SHOX2, SIM2, SIRT1, SIRT2, SIRT3, SIRT6, SLC25A12, SMAD1, SMAD3, SMURF2, SOD2, SOST, SOX9, SPARC, SPG7, SPP1, SQSTM1, SRGN, SRR, STAT3, SULF1, SUMO2, SYT1, TAC1, TBPL1, TCF7L2, TFAP2A, TFEB, TGFB1, THBS2, TIGAR, TIMP1, TIMP3, TLR2, TLR4, TNF, TNFAIP6, TNFRSF11A, TNFRSF11B, TNFSF10, TP63, TRPC3, TRPC6, TRPV4, TSHZ3, TUG1, TXNIP, TYRP1, VDR, VEGFA, VMA21, WNK1, WNT11, WNT5A, XIAP, XYLT1, YAP1, YWHAB, YWHAZ

Column: JSP2-7-e1311-s002.xlsx-Table_S1-808_common_elements_in_GeneCards_ALL_DEG_and_DisGENET
Genes (790): ABCC6, ACAD9, ACAN, ACE, ACKR3, ACP5, ACTA2, ACTN4, ACVR2B, ADAM10, ADAM17, ADAMTS1, ADAMTS12, ADAMTS14, ADAMTS15, ADAMTS4, ADAMTS5, ADAMTS6, ADAMTS7, ADAMTSL1, ADH1B, ADIPOQ, ADSL, AFG3L2, AGER, AGTR2, AHCY, AKR1A1, AKT1, AKT2, AKT3, ALB, ALDH2, ALPL, ANGPT2, ANGPTL2, ANGPTL4, ANXA5, APEX1, APLN, APOA4, APOE, AQP1, AQP2, AQP3, AQP5, ARF4, ARHGAP24, ARL8B, ASIC1, ASIC2, ASIC3, ASPN, ATF3, ATG5, ATG7, ATP2B1, ATP7A, ATXN1, B2M, B4GALT7, BAX, BBC3, BCL2, BCL2L11, BCL9, BCS1L, BDNF, BGLAP, BGN, BHLHE40, BID, BIRC5, BMP10, BMP2, BMP4, BMP6, BMP7, BMPR1B, BMPR2, BRD7, BTRC, C1QTNF3, CA12, CALB2, CALCA, CANT1, CAPN1, CAPN2, CARM1, CASP1, CASP3, CASP8, CASP9, CASR, CAT, CAV1, CCL11, CCL2, CCL20, CCL25, CCL3, CCL5, CCN2, CCN5, CCNB1, CCND1, CCR1, CCR6, CD24, CD27, CD2AP, CD36, CD4, CD40LG, CD44, CD63, CD74, CD8A, CDC45, CDH1, CDH2, CDK8, CDKN1A, CDKN1B, CDKN2A, CEBPB, CERK, CHAF1A, CHD4, CHI3L1, CHPF, CHRNA3, CHRNA5, CHST14, CHST15, CHST6, CHSY1, CILP, CKB, CLEC11A, CLEC3B, CLTCL1, CNTN2, COG4, COL10A1, COL11A1, COL11A2, COL14A1, COL1A1, COL1A2, COL2A1, COL3A1, COL5A1, COL5A2, COL6A1, COL6A2, COL6A3, COL9A1, COL9A3, COMT, COQ2, COQ8A, COQ9, CORT, COX10, COX15, COX5A, CRB2, CREB1, CRELD2, CRKL, CRLF1, CRP, CS, CSF1, CSF1R, CSF2, CSGALNACT1, CSGALNACT2, CSPG4, CTSD, CTSG, CTSK, CTSL, CUL4A, CUL4B, CXCL10, CXCL12, CXCL16, CXCL6, CXCL8, CXCL9, CXCR1, CXCR2, CXCR3, CXCR4, CYCS, DACT1, DAP, DBH, DCC, DCN, DCT, DDAH1, DDB1, DDB2, DDIT3, DDIT4, DES, DGCR2, DGCR6L, DGCR8, DGUOK, DNA2, DPP6, DPT, DROSHA, DSC2, DSPP, DUSP1, DVL1, EDN1, EFNB2, EGF, EGFR, EGR1, EIF2AK3, EIF3A, ELN, ENG, ENPP1, ENTPD1, EP300, EPHA4, ERAP1, ERCC1, ERCC3, ERCC6, ERCC8, ERN1, ERRFI1, ESR1, ESR2, ESS2, ETFDH, EWSR1, EXT2, EZH2, F2RL1, F9, FABP1, FADD, FAH, FANCL, FAS, FASLG, FASN, FBLN5, FBN1, FBP2, FBXL4, FEN1, FGF2, FGF7, FGFR1, FGFR2, FGFR3, FIG4, FKBP5, FLNB, FLT1, FMOD, FN1, FOS, FOXC2, FOXG1, FOXO1, FOXO3, FOXO6, FRS2, FSTL1, FTO, FXN, FZD4, GAL, GAMT, GAP43, GAS1, GATA4, GCH1, GDF2, GDI1, GDNF, GFAP, GHR, GLB1, GNB1L, GOLPH3, GORAB, GPC1, GPC3, GPC6, GPER1, GRN, GSC2, GSN, GSR, GSTZ1, GTF2B, GTF3A, HBP1, HCLS1, HDAC4, HGD, HGF, HIF1A, HIRA, HLA-B, HLA-DQB1, HLA-DRB1, HMOX1, HP, HPD, HPSE, HPSE2, HSD17B10, HSF1, HSP90B1, HSPA1A, HSPA8, HSPB2, HSPD1, HSPG2, HYAL1, HYAL3, IBSP, ICAM1, IFNG, IGF1, IGF1R, IGFBP4, IGFBP5, IGFBP6, IHH, IL10, IL11RA, IL12A, IL12B, IL12RB2, IL13, IL13RA2, IL15, IL17A, IL18, IL1A, IL1B, IL1R1, IL1R2, IL1RN, IL2, IL21, IL23A, IL2RA, IL33R, IL4, IL4R, IL5, IL5RA, IL6, IL6R, IL7, INF2, INTS8, ITGA1, ITGA11, ITGA2, ITGA5, ITGAV, ITGB1, ITGBL1, JUN, JUND, KAT5, KAZALD1, KCNK1, KCNK2, KDM5B, KIF21A, KLF5, KRT19, KRT8, LACTB, LAMA5, LBX1, LEP, LEPR, LGALS1, LGALS3, LIF, LIG1, LMNA, LMX1B, LRP5, LRRK2, LTA, LTBP1, LTBP2, LTBP3, LUM, LZTR1, MADD, MAF, MAP1LC3A, MAP1LC3B, MAP2K1, MAP3K7, MAPK1, MAPK14, MAPK3, MAPK7, MAPK8, MAT1A, MATN3, MBD2, MBP, MC1R, MCAM, MCOLN1, MEOX1, MET, METTL14, METTL3, MFAP2, MFN2, MGAT2, MGME1, MGP, MIA2, MIF, MKI67, MLXIPL, MMP1, MMP10, MMP11, MMP13, MMP14, MMP16, MMP19, MMP2, MMP28, MMP3, MMP7, MMP8, MMP9, MPV17, MRAP, MRPL40, MRTFA, MSTO1, MSX1, MSX2, MTMR7, MTOR, MUC1, MYC, MYD88, MYH10, MYH11, MYH14, MYH7, MYLK, MYOC, MYOD1, NAMPT, NAP1L1, NCAM1, NDRG2, NDUFB8, NDUFS1, NDUFS4, NDUFV1, NDUFV2, NEFL, NES, NFAT5, NFATC1, NFE2L2, NFKB1, NFKB2, NGF, NGFR, NIN, NIT2, NLRP12, NLRP3, NOD2, NOG, NOS2, NOS3, NOTCH1, NOTCH2, NOTCH3, NPHS1, NPHS2, NPY, NR1H4, NRF1, NRG1, NRP1, NRP2, NT5E, NTN1, NTNG1, NTRK1, NTRK2, NUDT1, NUP133, OFD1, OGG1, OGN, OLR1, OMD, OPA1, OPA3, OPRM1, OSGEP, P2RX7, P4HTM, PAH, PAICS, PAK6, PAPPA, PAPSS1, PAPSS2, PARP1, PARS2, PCNA, PCSK1N, PCYT1A, PDE10A, PDGFB, PDIA4, PDLIM7, PDSS1, PDX1, PECAM1, PFKP, PHF2, PHF6, PHOX2A, PIGQ, PIK3C2A, PIK3CA, PINK1, PIP4K2C, PITRM1, PKD1, PLA2G1B, PLA2G2A, PLA2G6, PLAU, PLCB3, PLXNC1, PNPLA3, PNPT1, POLG2, POLR2L, POM121, PON1, POSTN, PPP1CB, PRDX2, PRG4, PRKAA2, PRKCE, PRKG1, PRKN, PRL, PRPF3, PRPF4, PRPF6, PRPF8, PSEN1, PSMB2, PSMB9, PTEN, PTGS1, PTGS2, PTH1R, PTK2, PTPN11, PTRH2, PXYLP1, QDPR, RAB40C, RAB7A, RAC1, RACK1, RAD23B, RAD51, RANBP1, RANBP2, RARRES2, RASSF7, RBMS3, RCAN1, RELA, RETN, RETREG1, RETSAT, RHEB, RHOA, RIPK1, ROCK1, RPL8, RREB1, RRM2B, RUNX1, RUNX2, S100A9, S1PR2, SACS, SAR1A, SCN9A, SCO2, SDC4, SDHB, SEC23B, SEMA3A, SEMA3C, SEMA3D, SERPINC1, SERPINE2, SESN2, SEZ6L2, SHH, SHOX, SHOX2, SIAH1, SIRT1, SIRT2, SIRT3, SIRT6, SKP2, SLC13A1, SLC20A1, SLC25A1, SLC25A4, SLC26A1, SLC26A2, SLC29A3, SLC2A1, SLC2A10, SLC2A3, SLC2A9, SLC35D1, SLC35E3, SLC40A1, SLC5A3, SLC6A4, SLC6A6, SLPI, SMAD2, SMAD3, SMAD4, SMAD7, SMAD9, SMARCA1, SMARCA2, SMARCA4, SMARCAL1, SNAP25, SNRNP200, SNX3, SOD1, SOD2, SOX10, SOX9, SP1, SP3, SPARC, SPG7, SPP1, SQSTM1, SSTR3, ST8SIA5, STAB2, STAT3, STK11, SUCLA2, SUCLG1, SULF1, SUMO2, SURF1, SYNPO, TAC1, TAT, TBX1, TBX3, TBX5, TCEA2, TEK, TERT, TFAM, TFAP2A, TGFA, TGFB1, TGFB2, TGFB3, TGFBR1, TGFBR2, TGM2, THBD, THBS1, THBS2, THPO, TICAM1, TIGAR, TIMP1, TIMP2, TIMP3, TLR2, TLR3, TLR4, TMEM63A, TNF, TNFAIP3, TNFAIP6, TNFRSF10A, TNFRSF10B, TNFRSF10D, TNFRSF11A, TNFRSF11B, TNFRSF12A, TNFRSF1A, TNFRSF1B, TNFSF10, TNFSF11, TNMD, TP53, TP53RK, TPRKB, TRAF2, TRAF6, TRAPPC2, TRAPPC2L, TRAPPC4, TRAPPC6A, TRAPPC6B, TRAPPC9, TRIB1, TRIP11, TRPC6, TRPM6, TRPS1, TRPV1, TRPV4, TSLP, TTPA, TUBB4B, TUG1, TWIST1, TWIST2, TWNK, TYMP, TYR, UCHL1, USP15, UTY, UVSSA, VCAM1, VCAN, VDR, VEGFA, VEGFD, VIM, WDR4, WDR62, WDR73, WIF1, WNT1, WWP2, XAB2, XIAP, XPA, XPO1, XYLT1, YAP1, ZMPSTE24

Column: JSP2-7-e1311-s002.xlsx-Table_S2-Tag
Genes (162): ACAN, ACE, ACTA2, ADIPOQ, AKT1, ALB, ANXA5, APOE, BCL2L11, BDNF, BGLAP, BGN, BMP2, BMP4, CASP1, CASP3, CASP8, CASP9, CAT, CAV1, CCL2, CCL3, CCL5, CCND1, CD4, CD40LG, CD44, CD8A, CDH1, CDH2, CDKN1A, CDKN2A, CEBPB, COL1A1, COL1A2, COL2A1, COL3A1, CREB1, CRP, CSF1, CSF1R, CSF2, CXCL10, CXCL12, CXCL8, CXCR4, CYCS, DCN, EDN1, EGF, EGFR, ELN, ENG, EP300, ESR1, EZH2, FASLG, FGF2, FGF7, FGFR1, FLT1, FN1, FOS, FOXO1, FOXO3, HGF, HIF1A, HMOX1, HSPA8, HSPG2, ICAM1, IFNG, IGF1, IGF1R, IL10, IL13, IL15, IL17A, IL18, IL1A, IL1B, IL2, IL2RA, IL4, IL5, IL6, IL7, ITGAV, ITGB1, JUN, LEP, LGALS3, LRRK2, LTA, MAP2K1, MAPK1, MAPK14, MAPK3, MAPK8, MET, MMP1, MMP13, MMP14, MMP2, MMP3, MMP7, MMP9, MTOR, MYC, MYD88, NCAM1, NES, NFKB1, NGF, NOS3, NOTCH1, NTRK1, PARP1, PDGFB, PECAM1, PIK3CA, POSTN, PTEN, PTGS2, PTK2, PTPN11, RELA, RHOA, RUNX2, SHH, SIRT1, SMAD2, SMAD3, SMAD4, SMARCA4, SOD1, SOX9, SP1, SPARC, SPP1, SQSTM1, STAT3, TGFB1, TGFB2, TGFB3, TGFBR1, TGFBR2, THBS1, TIMP1, TIMP2, TLR2, TLR4, TNF, TNFRSF1A, TNFSF11, TP53, TRAF6, VCAM1, VCAN, VEGFA, WNT1, XIAP

Column: JSP2-7-e1311-s002.xlsx-Table_S3-Tag
Genes (27): AKT1, ALB, CASP3, CCND1, CD4, CDH1, CXCL8, EGF, EGFR, ESR1, FGF2, FN1, HIF1A, HSPG2, IL10, IL1B, IL6, JUN, MAPK3, MMP9, MYC, PTEN, SP1, STAT3, TNF, TP53, VEGFA
